Paper: PMC12137767
Source: Rummagene, which extracts columns of genes from supplementary tables. Genes are given as human symbols even where the study used another organism, and not in the table's order.

Column: JOCD-24-e70211-s001.docx-5-Gene
Genes (5): FCRL3 FCRL1 FADS2 CCDC88B FADS1
